Source: Rummagene, which extracts columns of genes from supplementary tables. Genes are given as human symbols even where the study used another organism, and not in the table's order.

Genes (5): KMT2D, TP53, IL7R, PIK3CA, PTEN
Column: peerj-11-15250-s005.xlsx-Mutation_Info-Gene
Caption: was reported. The mutation information of commonly mutated five genes can be accessed from **File S4**  Mutations of the common five genes discovered in LMC.The mutations are retrieved from the 16 articles that presented mutation information about the 5 common genes discussed in this study. The mutation rs number, ClinVar ID, COSMIC ID and the NCI case numbers that represent this specific mutation were given in this excel sheet  Click here for additional data file

Genes (192): MAML1, NPM1, ABCB1, OR4A15, NUTM2B, ALDH2, ATR, NOTCH4, EML4, NAV3, SETD2, ATRX, JAK1, ESR1, DICER1, NIN, BRAF, AKT3, GFRAL, PTEN, TAF1, ERBB2, ZRSR2, NUTM2A, PAFAH1B2, BRCA1, KDR, TPR, FAM186A, SS18, NKX2-1, TSC2, CBLB, NOTCH2, NTRK1, ERBB4, MTUS2, AP2A1, PCSK7, CNTRL, ERBB3, GOLGA5, FGF4, PRKDC, TET2, KDM5A, POM121L12, RB1, NFE2L2, SPTA1, FNBP1, NSD2, KMT2D, FBXW7, TRPC5, PDE4DIP, PRDM1, CCNE1, TCF7L2, GNAS, SYNE1, KIF1B, FGFR1, CTNNB1, MSH3, BLM, SOX2, FLT3, TYK2, MLH1, APC, KLK2, SPOP, RAD51AP2, KAT6A, FGF3, VHL, MLH3, SMARCB1, ARID4A, CDC73, FGF19, FGFR3, MET, NRAS, NACA, MAP3K1, RICTOR, TAS2R31, FANCA, AFF3, SMC1A, WDR36, TAL2, AKT1, TP53BP1, ARID1A, CDK4, DDX10, KEAP1, KNL1, MTOR, FIP1L1, TFRC, EPS15, RAD50, NOTCH1, WRN, MED12, VTI1A, EZH2, CDKN2A, RET, EPHB6, AFDN, FGFR2, HMGA2, TRIP11, POLE, STIL, SMAD4, ZNF276, KRAS, BRINP3, ARID5B, SNTG1, ERCC4, WDR25, HSP90AA1, MCL1, KMT2C, TERT, XPC, ATM, PBX1, MYC, MLLT6, ARID1B, IL7R, PIK3CG, CLTCL1, CDK6, TP53, ABL1, AKT2, BRCA2, CDH18, OR6F1, KIAA1549, ARID2, NBN, ALK, JAK3, EGFR, AMER1, STK11, KIT, GSX2, DDX6, ROS1, ZNF331, BCL3, PIK3CA, OR2T4, PIK3R1, NFYB, CSMD3, AFF1, CDK8, NSD1, HIP1, PTK2, PMS2, CREBBP, PTPRD, GATA3, GNAQ, CHEK1, THSD7A, EIF4A2, OR4C6, WWC1, CREB3L1, CCND1, NUTM1, DDB2, PIK3C2G, TNR, AR, OR5L2, DYNC2I1, USP6
Column: peerj-11-15250-s003.xlsx-Total_ratio-Gene_Name
Caption: All the collected data used in analysis.This study was composed of 16 publicly available articles listed in the “Selected Studies” sheet.Mutated gene lists were created with the information from each article’s results, figures, and supplementary files. Information about the mutated genes and their relevancy among patients were displayed in individual sheets with respect to their references.The “Total ratio” sheet includes all the mutated genes and their patient relevance from each study. Mutated genes observed in only one patient were discarded. All the remaining mutated genes (n ≥ 2, n = patient number) are included in the study. In addition, a table displaying commonly mutated genes according to their primary cancer type is also available.Graphs of commonly mutated genes among primary tumor types and mutated genes in NSCLC-LMC, breast-LMC, and melanoma-LMC are available  Click here for additional data file

Genes (186): TAF1, NKX2-1, TFRC, PIK3R1, ATM, TRIP11, ABL1, TERT, FLT3, SOX2, CDK6, GFRAL, EGFR, MET, NACA, CCNE1, MCL1, VTI1A, NFYB, NTRK1, PDE4DIP, PRDM1, DICER1, AFF3, ABCB1, WRN, MSH3, CBLB, EPHB6, MED12, MTUS2, JAK3, JAK1, PAFAH1B2, NSD2, KMT2C, PTEN, BCL3, AP2A1, RB1, KIAA1549, CREBBP, ALDH2, OR4C6, WDR36, DYNC2I1, CDC73, FGF4, GNAS, ERCC4, TNR, KRAS, NOTCH4, CDK8, CCND1, DDB2, SPOP, THSD7A, ARID1A, PCSK7, DDX6, CHEK1, RAD50, SETD2, TET2, MYC, TRPC5, BRCA1, XPC, STK11, AKT2, TAS2R31, ATRX, NAV3, EIF4A2, KMT2D, AMER1, PMS2, ARID1B, NOTCH1, AR, GSX2, EPS15, KLK2, TAL2, KIT, ERBB2, ROS1, CNTRL, OR6F1, ERBB3, EML4, ALK, FGFR2, NFE2L2, BLM, SPTA1, KEAP1, SMC1A, CTNNB1, PTK2, RAD51AP2, ARID2, HSP90AA1, WWC1, TP53, SMARCB1, MLH3, SS18, CDK4, FGFR1, POM121L12, NSD1, FIP1L1, BRAF, TCF7L2, NUTM2B, PIK3CA, HMGA2, POLE, NUTM2A, SMAD4, RICTOR, WDR25, GOLGA5, MAP3K1, OR5L2, CDH18, STIL, OR4A15, SNTG1, USP6, PIK3C2G, FBXW7, NPM1, KDM5A, NOTCH2, NUTM1, AFF1, ZNF331, MTOR, IL7R, TP53BP1, KDR, PRKDC, ATR, VHL, AFDN, ARID5B, DDX10, ESR1, SYNE1, FGF3, ZRSR2, BRCA2, ARID4A, BRINP3, CLTCL1, FGF19, GNAQ, KNL1, EZH2, FGFR3, MLH1, GATA3, NIN, PTPRD, CDKN2A, MAML1, APC, KAT6A, HIP1, NBN, KIF1B, AKT1, TYK2, ZNF276, AKT3, FAM186A, PBX1, FNBP1, NRAS, PIK3CG, RET, CSMD3, ERBB4
Column: peerj-11-15250-s003.xlsx-Total_ratio-Genes

Genes (96): OR4C6, PTEN, THSD7A, NAV3, CTNNB1, ATRX, OR6F1, POM121L12, NTRK1, MAP3K1, KMT2C, RAD50, MYC, AKT1, ATM, PDE4DIP, AKT2, KDR, RB1, MED12, MLH3, SMAD4, CDH18, ABCB1, BRCA2, KEAP1, ROS1, GNAQ, BRINP3, RICTOR, PTK2, TP53, OR4A15, CHEK1, ARID2, CDK8, KIT, AKT3, SOX2, ALDH2, ERBB2, ARID1B, ALK, CDKN2A, OR2T4, STK11, FGF19, BRCA1, OR5L2, GNAS, EPHB6, MSH3, IL7R, CLTCL1, APC, NRAS, RET, TAF1, PIK3R1, KMT2D, CREBBP, FGFR3, TAS2R31, KDM5A, NKX2-1, CDK6, FBXW7, MTOR, SPTA1, GATA3, FGFR1, MCL1, TERT, CCND1, CSMD3, AR, SMC1A, SMARCB1, NOTCH2, MET, PIK3CA, EGFR, KRAS, PIK3CG, NOTCH1, CCNE1, TP53BP1, CDK4, FGF4, FGF3, PRKDC, BRAF, TET2, RAD51AP2, PMS2, NPM1
Column: peerj-11-15250-s003.xlsx-Total_ratio-Genes_1

Genes (23): BRCA2, KIT, ARID1B, PIK3CA, GNAQ, MET, AKT3, APC, GATA3, CDKN2A, PMS2, ROS1, KMT2D, PTEN, RET, TP53, PDE4DIP, CDK6, KDM5A, BRAF, GNAS, IL7R, KMT2C
Column: peerj-11-15250-s003.xlsx-Commonly_mutated_genes_graph-Unnamed_0

Genes (71): TAF1, CTNNB1, ERBB2, CCNE1, OR5L2, EPHB6, FGFR1, SMC1A, AKT2, ATRX, OR4C6, NRAS, CSMD3, AKT1, THSD7A, ATM, NAV3, CDH18, TP53BP1, CCND1, NOTCH1, TERT, FGF3, MAP3K1, NOTCH2, AR, ALK, ALDH2, KRAS, RICTOR, SPTA1, RAD50, BRCA1, SMAD4, FGF19, FBXW7, MSH3, STK11, ABCB1, PTK2, NTRK1, EGFR, OR6F1, CREBBP, RAD51AP2, PRKDC, KDR, TET2, BRINP3, OR4A15, FGF4, CDK8, SOX2, POM121L12, CDK4, MCL1, MLH3, TAS2R31, KEAP1, CHEK1, SMARCB1, ARID2, CLTCL1, RB1, MYC, PIK3R1, FGFR3, MTOR, NPM1, MED12, NKX2-1
Column: peerj-11-15250-s003.xlsx-mut_among_cancer_groups_graph-Row_Labels

Genes (87): STK11, PIK3R1, NAV3, CCNE1, CDK6, AR, EGFR, KDR, MLH3, AKT1, SMAD4, OR5L2, ATRX, SMC1A, RAD50, CDKN2A, FGF4, KRAS, ABCB1, PRKDC, FGF3, FGFR3, TAS2R31, CSMD3, KMT2C, NPM1, RET, GATA3, CHEK1, THSD7A, BRCA2, AKT3, GNAS, BRINP3, RICTOR, MCL1, SPTA1, FGF19, SMARCB1, BRAF, POM121L12, FBXW7, NTRK1, CDK4, ROS1, ERBB2, KIT, NOTCH1, RB1, GNAQ, ALK, TERT, KEAP1, SOX2, OR4A15, PIK3CG, PIK3CA, OR2T4, MSH3, ARID1B, ATM, AKT2, MED12, MTOR, NKX2-1, CDK8, IL7R, PTK2, BRCA1, FGFR1, CTNNB1, PTEN, OR4C6, MET, MYC, RAD51AP2, CDH18, TP53, TAF1, TP53BP1, APC, KMT2D, CCND1, OR6F1, CREBBP, KDM5A, PDE4DIP
Column: peerj-11-15250-s003.xlsx-NSCLC-LMC_mut_genes-Gene_Name

Genes (11): TET2, EPHB6, MAP3K1, GATA3, KMT2C, PMS2, ARID2, TP53, ALDH2, CLTCL1, NOTCH2
Column: peerj-11-15250-s003.xlsx-Breast-LMC_mut_genes-Genes

Genes (7): MET, FGFR1, EGFR, TP53, TAS2R31, PIK3CA, PDE4DIP
Column: peerj-11-15250-s003.xlsx-Li_Y_et_al_2018-Gene_Name

Genes (5): ROS1, ERBB2, MET, EGFR, RET
Column: peerj-11-15250-s003.xlsx-Jiang_et_al_2017-Gene_Name; peerj-11-15250-s003.xlsx-Jiang_et_al_2017-Gene_Name_1

Genes (49): MTOR, ARID1A, CDK4, CCND1, PIK3R1, BRCA1, EGFR, KRAS, CSMD3, GFRAL, BRAF, FGF3, OR5L2, NTRK1, SPTA1, ERBB3, FGFR3, RB1, NAV3, OR4A15, TNR, FGF19, MYC, NOTCH1, MET, CDKN2A, TP53, SPOP, OR6F1, THSD7A, PTEN, ERBB2, CDK6, ALK, OR4C6, FGFR1, SMAD4, APC, GATA3, SNTG1, RET, SOX2, KDM5A, STK11, KEAP1, CTNNB1, FGF4, POM121L12, AKT1
Column: peerj-11-15250-s003.xlsx-Li_YS_et_al_2018-Gene_Name

Genes (36): MYC, KEAP1, NOTCH1, BRINP3, AR, FGF3, NTRK1, ROS1, FGF19, PTEN, NAV3, CTNNB1, CDKN2A, MET, BRAF, APC, FGF4, OR4A15, RET, RB1, CDK4, OR4C6, EGFR, BRCA1, CDH18, CDK6, TP53, ERBB2, ALK, SMAD4, KRAS, FGFR1, CCND1, CSMD3, BRCA2, POM121L12
Column: peerj-11-15250-s003.xlsx-Ying_et_al_2019-Gene_Name

Genes (19): AKT2, NTRK1, RICTOR, AR, GNAS, CREBBP, CCNE1, ABCB1, TP53, EGFR, RB1, ERBB2, MYC, AKT3, TERT, MCL1, PTK2, NKX2-1, IL7R
Column: peerj-11-15250-s003.xlsx-Wang_et_al_2021-Gene_Name; peerj-11-15250-s003.xlsx-Wang_et_al_2021-Gene_Name_1

Genes (5): KRAS, EGFR, TP53, ALK, FGFR1
Column: peerj-11-15250-s003.xlsx-Ge_et_al_2019-Gene_Name

Genes (23): JAK3, FGFR2, STK11, RET, PTEN, CTNNB1, FLT3, NOTCH1, ATM, GNAQ, VHL, MLH1, KDR, TP53, EGFR, MET, ERBB2, KIT, ERBB4, APC, SMARCB1, FBXW7, SMAD4
Column: peerj-11-15250-s003.xlsx-Ma_et_al_2020-Gene_Name

Genes (19): THSD7A, ROS1, APC, EGFR, BRINP3, FGF4, CCND1, MYC, OR6F1, CDKN2A, NAV3, ALK, CDK6, MET, TRPC5, KEAP1, RB1, NFE2L2, TP53
Column: peerj-11-15250-s003.xlsx-Zheng_et_al_2019-Gene_Name

Genes (7): TSC2, CREB3L1, TPR, NSD1, BRAF, KMT2D, TP53
Column: peerj-11-15250-s003.xlsx-Pan_et_al_2015-Genes

Genes (12): NSD2, WDR25, MAML1, WWC1, TP53, FAM186A, AP2A1, NFYB, GSX2, PIK3CA, SYNE1, DYNC2I1
Column: peerj-11-15250-s003.xlsx-Fan_et_al_2018-Genes

Genes (80): ATR, KMT2C, BCL3, ALDH2, KIF1B, ROS1, AFF3, NIN, NUTM2B, TYK2, HSP90AA1, SS18, PTPRD, VTI1A, AFF1, EPHB6, TET2, CDK6, TP53, HMGA2, PAFAH1B2, NSD1, NOTCH2, EZH2, JAK1, BLM, AMER1, KAT6A, FIP1L1, EPS15, HIP1, ARID4A, NACA, NUTM2A, CNTRL, MAP3K1, DDX6, PBX1, KIT, TFRC, WRN, WDR36, TCF7L2, ERCC4, KNL1, PRDM1, USP6, PCSK7, ZNF276, KMT2D, TAL2, CBLB, KDM5A, PMS2, MTUS2, NUTM1, CLTCL1, EIF4A2, KLK2, GOLGA5, NOTCH4, ARID2, NBN, AFDN, KIAA1549, BRCA2, ARID1B, PDE4DIP, ZNF331, DICER1, DDB2, DDX10, XPC, TRIP11, SETD2, STIL, FNBP1, EML4, GATA3, ZRSR2
Column: peerj-11-15250-s003.xlsx-Siravegna_et_al_2017-Gene_Name

Genes (12): PTEN, GNAS, ESR1, IL7R, CDC73, MAP3K1, ARID5B, AKT3, GATA3, TP53, PIK3C2G, POLE
Column: peerj-11-15250-s003.xlsx-Li_X_et_al_2017-Unnamed_1

Genes (8): MLLT6, BRAF, IL7R, PMS2, FANCA, RET, PTEN, KMT2D
Column: peerj-11-15250-s003.xlsx-De_Mattos-Arruda_et_al_2015-Gene_Nane

Genes (20): SMC1A, EGFR, MSH3, KMT2D, ATRX, MLH3, PTEN, PRKDC, KMT2C, TP53BP1, BRCA2, RAD51AP2, NPM1, CDK8, ARID1B, MED12, TAF1, CHEK1, PIK3CA, RAD50
Column: peerj-11-15250-s003.xlsx-Li_Y_et_al_2016-Genes

Genes (8): APC, GNAQ, CDKN2A, NRAS, TP53, ABL1, MET, PIK3CA
Column: peerj-11-15250-s003.xlsx-Ballester_et_al_2018-Genes

Paper: PMC10122459
